Paper: PMC8446434
Source: Rummagene, which extracts columns of genes from supplementary tables. Genes are given as human symbols even where the study used another organism, and not in the table's order.

Column: Table_1.DOCX-0-Gene
Caption: on an Applied Biosystems 7900HT Real-Time System. The primer sequence information was showed in **Supplementary Table 1**  Click here for additional data file
Genes (5): SP4 VEGFA FLT4 KDR STAT3
